Gene lists read by software from the paper's tables and supplementary files (Rummagene). Names were converted to human gene symbols, whatever the organism studied; row order is not kept.

Genes (57): IL6 CDC25C AURKB BUB1 MDM2 STAT1 CTNNB1 CD44 RFC4 RFC3 CDKN2A NDC80 PIK3CA TNF FOXM1 MAPK3 CDC20 AURKA VEGFA CDH1 JUN ASPM CCNB1 E2F1 CEP55 TYMS CDK1 CCND1 MYC BUB1B BIRC5 RRM2 HMMR STAT3 RPA3 EXO1 PCNA ESR1 MCM5 AKT1 TP53 RAD51 CHEK1 ACTB MAPK1 EGFR PTEN NCAPG MKI67 HIF1A CCNA2 TOP2A ERBB2 HRAS CDC6 CENPF CASP3
Column: 44342_2024_Article_8.nxml-Table_1-Name

Genes (10): NELFE ATF4 SIN3A JUND ZBTB7A JAZF1 H1-10 LEF1 HIF1A CEBPD
Column: 44342_2024_Article_8.nxml-Table_3-Transcription_factor

Genes (43): MTFR2 KIF23 TMSB15B KIF15 HENMT1 POLE2 APOBEC3B E2F7 TSEN54 NUP210 CFAP251 KLHDC7B CDC6 CENPE CDC25C MMP9 CDKN2A CENPK PRIM1 ELAVL2 MLF1 BRIP1 NEXMIF HS6ST2 DTL SYCP2 MYO3A APOC1 ZFR2 DDIAS MMP12 H3C7 CDC7 SYNGR3 CCNE2 AIM2 NEFH GINS2 FAM111B BMP8B SPAG5 C3orf70 WDR76
Column: 44342_2024_8_MOESM2_ESM.pdf-0-Gene_symbol

Genes (45): NEK2 KNL1 SHCBP1 CENPQ C5orf34 SLC35F6 UGT8 RUMY1 RBL1 TTK CA9 SHOC1 FANCA HELLS FOXM1 KLHL7 ASPM KIF4A WDHD1 CENPF ZNF367 NUF2 C18orf54 EAF2 CENPI STIL HMMR CLEC2B CENPO CHI3L1 CDKN3 NUSAP1 LRR1 PLK4 DLGAP5 UHRF1 RIBC2 FIRRM KIF14 TICRR ESCO2 MKI67 TIPIN CDT1 OIP5
Column: 44342_2024_8_MOESM2_ESM.pdf-1-RMI2

Genes (44): CABLES2 NDC80 HPSE PKMYT1 RFC3 CDCA5 NETO2 IL17RB KIF11 CHEK1 CDK1 RAD51AP1 GINS1 CENPN CD14 SMC2 CDCA2 E2F8 ZGRF1 MCM5 MCM6 CIP2A MYBL2 UBE2T SGO2 SPC25 MYO5C SLC15A3 PARPBP ARHGAP11B ADAMDEC1 TCF19 LIN9 NCR3LG1 CEP128 CALHM6 MCM2 DEPDC1 KIF2C ZWILCH CEP55 C4orf46 MDK MCM10
Column: 44342_2024_8_MOESM2_ESM.pdf-2-CD163

Genes (46): GPSM2 PIMREG PLEKHG4 RFC4 CDC45 BUB1B MX2 FANCI DONSON RSRC1 GTSE1 RRM2 CSPG5 KIF20A RAD54L NCAPG DEPDC1B MCM8 MAP4K1 SLFN13 ASB2 DNA2 MTHFD1L CCDC15 KNTC1 TRIM74 CDC20 MND1 FBXO5 CCNB1 INSIG1 NRIP3 ANLN EXO1 CHP2 MELK RNF212 AURKA RNASEH2A ATAD2 FADS1 FOXF2 DCLRE1B LSG1 IQGAP3 TOP2A
Column: 44342_2024_8_MOESM2_ESM.pdf-3-PRR11

Genes (44): SLAMF8 SLFN11 GIPC2 BUB1 E2F1 SLC25A28 STMN1 CENPU HERC5 MUC4 FOXD1 BLM TMEM97 RMI1 TRIP13 CDCA7 STRIP2 PXDC1 KPNA1 RNASEH2B ZWINT WDR5B SMC5 EPHA4 TDRKH CMPK2 RADX WNK3 ZCWPW1 RFC5 KLHL35 PDK3 ZYG11A HLTF PRC1 MESP2 LRRCC1 TFR2 BIRC5 ADGRF1 POLA1 TARP SLC7A7 INTS7
Column: 44342_2024_8_MOESM2_ESM.pdf-4-POLQ

Genes (44): CCNA2 MCM4 PCSK9 ECT2 RAD18 SUV39H2 CCNB2 RAD51 GABRQ SCCPDH MICB NUP62CL TLCD4 SLC52A1 RPP25 CENPH EEIG2 RGS1 FST DUT RTKN2 BCL7A CDC25A BORA C21orf91 LRP6 NCAPH RCC1 TK1 FAM184A BARD1 PHF19 NEMP1 HAUS8 PCLAF NFE2L3 LYLDT1 LAMP3 RHEBL1 CDCA3 CPAP NAA50 GBP5 REEP1
Column: 44342_2024_8_MOESM2_ESM.pdf-5-CPNE8

Genes (43): C3orf52 DBF4 NEDD1 HPS3 C9orf40 GIT2 TEX30 RNASEH2C NAIP CDCA8 CENPW TMPO UNC5CL FOXRED2 TNPO3 STAT1 MTF2 TYMS THRAP3 COQ4 ERCC6L ZFX ENTPD1 USP1 ZNF541 B3GLCT SLC25A37 DSN1 SSX2IP CCDC138 EZH2 NCAPG2 PDS5B LRP8 FA2H CKS2 HOXD11 DSCC1 CCDC150 PLA2G7 HSPBAP1 GSDMB HIVEP3
Column: 44342_2024_8_MOESM2_ESM.pdf-6-NIN

Genes (45): DHFR GK RYR1 MARCHF3 RAD1 LMNB1 SCYL3 RFWD3 IRX2 NUP107 FANCD2 GPR19 ORC6 SMC4 CCSAP KIF18A CSE1L TCOF1 CELSR3 ZNF473 CYRIB CAMTA1 EPS15L1 FEN1 IPO9 CROCC POLE PRPS2 BID HP1BP3 TACC3 CCT5 VEGFA TXNRD3 VRK1 PHETA2 TOPBP1 PIGX FIGNL1 RTTN RPL39L TIMELESS FOXA1 C22orf39 TNNT1
Column: 44342_2024_8_MOESM2_ESM.pdf-7-NDE1

Genes (44): FNDC3B CNTLN MAD2L1 ASF1B CHTF18 ARHGAP4 PRIM2 DBR1 ZNF597 ALG10 NUDT1 MIS18A RECQL4 TMEM38B MED30 SYNM STAG1 KIFC1 CYP27B1 EFCAB11 CKAP2 GGH NUDCD1 ZNF684 ERVMER34-1 TIMP3 SPICE1 SSR3 CEP152 EML6 USP18 GPC2 NCAPD3 SLC36A4 RRM1 KTI12 MCM7 CHML TRIM45 NSD2 SASS6 CKS1B GABPB1 OSGIN2
Column: 44342_2024_8_MOESM2_ESM.pdf-8-MCM3

Genes (44): IGSF6 AURKB ETV7 SLC25A19 LSM5 HAUS5 RPGRIP1L CBX3 DDX20 MORC4 PTTG1 FAM24B FANCM SGO1 TMEM116 MANEAL CHAF1B ANKRD13C GDAP2 CEP126 ETV5 MPHOSPH9 IFNAR1 KPNA4 RAP2B CEP78 IFI30 DUSP2 TEAD4 MASTL TTLL7 ALG10B PAG1 TAF5 POC1A MCPH1 ANP32E CKLF SLC35G1 PBX3 ABHD2 RACGAP1 SENP1 DERL3
Column: 44342_2024_8_MOESM2_ESM.pdf-9-ASXL1

Genes (45): AMN1 MYNN TPX2 CCNE1 GMNN TMEM39A UGGT2 UCK2 KHDRBS1 BRICD5 ARHGAP11A MYB PXYLP1 KIF20B FCER1G HUNK PIK3R3 SFMBT1 RFESD BAX TOP3A KLHL13 GEN1 NRM TBC1D31 TRIM59 PRELID2 PACC1 SLF1 ZNF836 HYLS1 TBC1D15 COL8A2 ERO1B AIF1 E2F2 TMEM106C SUV39H1 ZFAT TPGS2 RPA3 GK3 PRPS1 GAS2L3 PCNA
Column: 44342_2024_8_MOESM2_ESM.pdf-10-CLDN1

Genes (44): NRTN PROM2 NLRX1 PEAR1 ARLN CYP2C9 PRLR FANK1 SLC22A14 RNPEPL1 HOXB5 MAFF STXBP6 MXRA7 TCP11L2 B3GNT7 EXOC7 TP53INP2 SLC33A2 SLC39A5 TGFA TNRC6B GRAMD2A MAGI1 PIP PCDHGA1 WWC2 ACP5 MYO6 CCDC124 PRPH SHANK2 LDAF1 ZSCAN2 FGFR1 DOCK9 TMPRSS13 PLEKHF1 HIPK2 MYBBP1A SYNGR1 MAP3K10 CLDN17 C6orf89
Column: 44342_2024_8_MOESM2_ESM.pdf-11-BAIAP2

Genes (45): USP5 AREG DNAAF11 EEPD1 B3GNT8 ID4 GSTA4 NFATC4 EMILIN3 ZBTB43 CMTM3 CERS4 HTR4 HLA-G SYNPO2L PER1 ACTR3C LGR6 PDLIM2 CMKLR2 PLIN3 HNMT RAB40B DIS3L2 UGT2B15 SPINT1 SLC7A5 ZNF117 OBSCN PPP1R16A CRTAP ITPR2 TOLLIP SEPTIN5 COL17A1 IGDCC3 DOK4 DACH1 PLAGL1 THAP8 EIF2AK2 GLG1 ZNF264 CFAP70 SLC48A1
Column: 44342_2024_8_MOESM2_ESM.pdf-12-DLGAP1

Genes (46): SERPINB1 TWIST2 CDK16 DNM3 SNX9 HPGD CFD MYL5 B4GALT1 AHNAK PHF23 KLHL3 LARS2 TTL GNL3L DLL1 PHACTR4 FBXL7 ACAA1 HSD3B7 AKIRIN2 RARG NUDT18 C6orf132 QSOX1 UBL3 UPP1 INSYN1 PHLDA1 ZNF304 NOVA2 TRAPPC6A SPTLC3 CABLES1 DYRK3 TGFBR3 SH3TC1 SMPD2 PRR15L SZT2 FBXO2 NOL3 PINK1 ZSCAN18 ZCCHC24 CRYL1
Column: 44342_2024_8_MOESM2_ESM.pdf-13-CFAP69

Genes (45): CITED2 FAM234B LRRC20 MAPK10 C1QTNF3 HFE PAPSS2 RSPH1 SLC37A1 EVA1B NPAS2 ZNF134 BORCS6 RHEX SDK2 ADAMTSL4 SLIT2 SORBS2 BNIP3 ANKRD35 RAI2 ST8SIA5 PLA2G6 ZNF667 PLAG1 SLC16A6 FAM20A PRSS2 RHOD TDRP ABTB2 LDOC1 CCDC9B VAT1 COL4A6 TIMP2 ECHDC2 BIN1 SHROOM3 CCNG2 ARHGEF7 ALAD AIF1L SDR9C7 CYP2J2
Column: 44342_2024_8_MOESM2_ESM.pdf-14-PPP1R3B

Genes (42): ZNF415 ZNF844 IGFBP6 PLA2G4F THSD4 MAB21L3 ZNF506 GPAT4 MAB21L4 BEX4 ZNF320 PTCRA CCND1 ACOX2 TOM1 SH3BGRL2 CTTNBP2 ST6GAL2 TBX3 ARRB1 SLC7A2 SPNS2 ZNF91 SMOX MAOB SLC46A2 F3 ZNF365 IL17C HINT3 CHMP6 ACP3 ZNF439 SLC5A1 IRF2BP1 EPHX2 CAPS LRRC17 NAP1L2 SMIM29 LOC102724197 ZNF431
Column: 44342_2024_8_MOESM2_ESM.pdf-15-TVP23C

Genes (43): EEF2KMT SLURP1 TMEM132C DCUN1D3 FMO2 RGS20 CIMAP2 MYZAP RBM20 EMP1 RGS12 MMP28 UPK1A FAM13C CITED4 FBXO32 UGT2B17 BICDL2 FAM3D ATP6V1C2 EPB41L3 GREB1 APOD IL36RN SLC15A1 SOSTDC1 GGTLC1 RPTN CAPN5 PDZRN3 CDA TMEM229B EREG ALOX15B SORBS1 ZBED2 NDN GYS2 PHYHIP HBA2 DPP4 CGNL1 ESR1
Column: 44342_2024_8_MOESM2_ESM.pdf-16-SLC16A9

Paper: PMC11201312
